Paper: PMC4832036
Source: Rummagene, which extracts columns of genes from supplementary tables. Genes are given as human symbols even where the study used another organism, and not in the table's order.

Column: main.nxml--Gene
Caption: genes, which were common in all the datasets were represented in a tabular format (**Table 3**)  Microarray analysis results: significant genes found from Volcano Plot using t-testKTN1CSRP2CANXCNN1MPZL1UBXN4CYBRD1MFAP4NFYCCD40ANKFY1SNAP23NOTCH2WDR46
Genes (14): ANKFY1 CANX CD40 CNN1 CSRP2 CYBRD1 KTN1 MFAP4 MPZL1 NFYC NOTCH2 SNAP23 UBXN4 WDR46
